Paper: PMC2716678
Source: Rummagene, which extracts columns of genes from supplementary tables. Genes are given as human symbols even where the study used another organism, and not in the table's order.

Column: bmi-2009-081.nxml--Gene_symbol
Caption: involved in extracellular matrix assembly and in extracellular space building was identified (shown in **Table 4**)  A sublist of 32 genes was created from genes, whose median values were significant and above the threshold of two-fold regulation. These genes are clustering in a group assigned to ‘extracellular space.’ Nine genes, identical to those represented in Table 3, are marked in cursiveC2PMP22SDC1COL11A1ITGB4DCNTHBS4COL1A1IFIT1LUMMMP9COL3A1COL1A2JAK1MMP12TNFSF10HSPA4FBLN2SFRP2COL15A1FBLN1GEMMATN2CCL21CCL19SLCO2A1MFAP5CXCL14PRG4CCL13CCL14CCL15
Genes (30): CCL13 CCL14 CCL15 CCL2 COL11A1 COL15A1 COL1A1 COL1A2 COL3A1 CXCL14 DCN EGR1 FBLN1 FBLN2 GEM HMOX1 IL6 ITGA5 ITGB4 JUNB MFAP2 MFAP5 MMP19 MMP9 PRG4 SFRP2 TGFB1 TGFBR2 THBD THBS4

Column: bmi-2009-081.nxml--Name
Genes (32): C2 CCL13 CCL14 CCL15 CCL19 CCL21 COL11A1 COL15A1 COL1A1 COL1A2 COL3A1 CXCL14 DCN FBLN1 FBLN2 GEM HSPA4 IFIT1 ITGB4 JAK1 LUM MATN2 MFAP5 MMP12 MMP9 PMP22 PRG4 SDC1 SFRP2 SLCO2A1 THBS4 TNFSF10
